Gene lists read by software from the paper's tables and supplementary files (Rummagene). Names were converted to human gene symbols, whatever the organism studied; row order is not kept.

Genes (37): BLK, CCL2, CCR7, CD163, CD19, CD2, CD3D, CD3E, CD3G, CD4, CD68, CD79A, CD8A, CD8B, CSF2, CXCL10, CXCL9, IFNG, IL10, IL13, IL17A, ITGAM, KIR2DL1, KIR2DL3, KIR2DL4, KIR3DL1, KIR3DL2, KIR3DL3, MS4A4A, NOS2, STAT1, STAT3, STAT4, STAT5A, TBX21, TNF, VSIG4
Column: jir-14-1069.nxml--Immune_Cell_Marker
Caption: infiltration, we further investigated its correlations with gene marker levels of diverse immune cells (**Table 1**)  Correlation Analysis Between FUT7 Expression and Related-Makers of Immune CellsBLKCD19CD79ACD3DCD3ECD3GCD2CD4CD8ACD8BTBX21IFNGCXCL9CXCL10TNFSTAT4STAT1STAT5AIL13IL17ASTAT3CCL2CD68IL10CSF2NOS2CD163VSIG4MS4A4AKIR2DL1KIR2DL3KIR2DL4KIR3DL1KIR3DL2KIR3DL3CCR7ITGAM

Paper: PMC8007615
